Gene lists read by software from the paper's tables and supplementary files (Rummagene). Names were converted to human gene symbols, whatever the organism studied; row order is not kept.

Genes (8): ATF2 FOS JUN MAX MEF2A MYC RELA STAT1
Column: 41420_2024_2174_MOESM1_ESM.pdf-4-RELA

Genes (7): FOS JUN MAX MEF2A MYC RELA STAT1
Column: 41420_2024_2174_MOESM1_ESM.pdf-5-JUN

Genes (7): ATF2 FOS JUN MEF2A MYC RELA STAT1
Column: 41420_2024_2174_MOESM1_ESM.pdf-6-JUN

Genes (8): ATF2 ELK1 FOS JUN MEF2A MYC RELA STAT1
Column: 41420_2024_2174_MOESM1_ESM.pdf-7-MAX

Genes (8): FOS JUN MAX MEF2A MEF2D MYC RELA STAT1
Column: 41420_2024_2174_MOESM1_ESM.pdf-8-MYC

Genes (8): ATF2 FOS MAX MEF2A MEF2C MYC RELA STAT1
Column: 41420_2024_2174_MOESM1_ESM.pdf-9-ELK1

Genes (7): FOS JUN MAX MEF2D MYC RELA STAT1
Column: 41420_2024_2174_MOESM1_ESM.pdf-10-STAT1

Genes (6): FOS JUN MAX MYC RELA STAT1
Column: 41420_2024_2174_MOESM1_ESM.pdf-11-MYC

Paper: PMC11408637
